Paper: PMC11366250
Gene lists read by software from the paper's tables and supplementary files (Rummagene). Names were converted to human gene symbols, whatever the organism studied; row order is not kept.

Column: jir-17-5723.nxml-Table_2-Gene
Genes (7): EIF2AK2, GBP1, IFI27, IFI44, IFI6, MYOM2, XAF1
